Gene lists read by software from the paper's tables and supplementary files (Rummagene). Names were converted to human gene symbols, whatever the organism studied; row order is not kept.

Genes (11): TSG101 CD81 RAB9A RAB27A RAB5A CD9 HSPA4 FLOT1 PDCD6IP COL1A1 RAB35
Column: JEV2-12-12334-s002.xlsx-Table_S1-Table_S1_RT-qPCR_primer_sequences
Caption: ultracentrifugation (Figure 1a). The clinical information for all cases was provided in Supplementary Table **S2**  Supporting Information  Click here for additional data file

Paper: PMC10291285
